Paper: PMC9852400
Gene lists read by software from the paper's tables and supplementary files (Rummagene). Names were converted to human gene symbols, whatever the organism studied; row order is not kept.

Column: 13770_2022_Article_487.nxml--Marker
Caption: The rapid isolation approach yielded to 3.68 × **1**  Immunophenotypic analysisCD31CD34CD44CD45CD49cCD73CD90CD146
Genes (7): THY1, NT5E, CD44, PTPRC, PECAM1, CD34, MCAM
